Paper: PMC3287175
Gene lists read by software from the paper's tables and supplementary files (Rummagene). Names were converted to human gene symbols, whatever the organism studied; row order is not kept.

Column: supp_gkr793_nar-01268-x-2011-File012.xls-Final_Supp_Table_021711-Unnamed_0
Caption: Supplementary Data
Genes (148): AKIRIN2 ANLN ANP32E ARHGAP11A ARL6IP1 ASF1B AURKA AURKB BIRC5 BORA BUB1B BUB3 C12orf60 C12orf75 C4orf33 CALR CCNA2 CCNB1 CCNB2 CDC20 CDC25A CDC25C CDCA3 CDCA8 CDK1 CDK2 CDKN3 CENPE CENPF CEP152 CEP295 CEP44 CEP55 CKAP5 CKS1B CKS2 CNPY4 CSE1L CSTF1 CWC15 DEPDC1 DEPDC1B DPYSL2 DZIP3 E2F3 ENC1 ESPL1 EXOSC9 FBXO5 FIGN FNTB FOXM1 H2AX H2AZ1 H2BC26 H2BC5 HASPIN HMGB2 HMMR ID3 IER5L IFT80 INCENP IPO11 IQGAP3 KAT7 KDM4D KIAA0825 KIAA1143 KIF11 KIF15 KIF18A KIF20B KIF23 KIF2C KIF4A KNL1 KPNA2 LMNB1 LRTOMT LSM3 LSM5 MAEA MARCKS MED30 METTL15 METTL4 MIS18BP1 MSH5 MXD3 MZT1 NASP NCAPD2 NDC80 NEIL3 NOP58 NUCKS1 NUMA1 NUP35 PABIR2 PAN2 PDE4DIP PDZD11 PEX19 PIAS1 PIF1 PLK1 PLK4 PMEL POLD1 POU2F1 PPIH PRC1 RAD21 RANGAP1 RBMX REEP4 RHNO1 RPRD2 RTKN2 SACK1D SCLT1 SHC1 SHCBP1 SLC25A40 SLF1 SMC2 SMC4 SPAG5 SPDL1 SRBD1 SUZ12 TCERG1 TICRR TMPO TOP1 TPX2 TRAIP TTK UACA UBALD2 UBE2C UBE2S USP1 WBP11 WDR81 XPC ZNF689

Column: supp_gkr793_nar-01268-x-2011-File013.xls-Supp_Table_Random_081111-Unnamed_0
Caption: Supplementary Data
Genes (724): AAGAB ABITRAM ACE ACSBG1 ACSBG2 ACSM4 ACTL8 ADAM29 ADCK2 ADGRG2 ADRB1 AGO3 AGO4 AGPAT2 AGTR1 AKR7A2 ALKBH8 ALX4 ANAPC2 ANGPT4 ANKHD1 ANKLE1 ANKRD23 ANO8 ANTXR1 AOAH APC APLP1 APLP2 APPL2 AQP11 AQP9 ARHGAP33 ARL14 ARRDC4 ART1 ASB17 ASGR2 ATP1A3 ATP2B3 ATP6V1D AWAT2 AZGP1 B3GAT3 BACE1 BACE2 BAG1 BANF1 BARX1 BCL2A1 BFSP2 BIN1 BIRC6 BIVM BLVRA BPIFB6 BRD3OS BRI3 BTBD9 C1QTNF9 C1orf216 C5 C8A CABP1 CABS1 CACNA2D2 CACNG3 CACTIN CADPS2 CALML5 CAPG CAPN9 CAPNS1 CAPZA1 CATSPER1 CBX2 CCDC107 CCDC142 CCDC144A CCDC169 CCDC28A CCL15 CCNYL1 CCRL2 CCZ1B CD1C CD47 CD5 CD99 CDAN1 CDC14B CEBPB CEP43 CERK CFAP184 CFAP36 CFAP43 CGB2 CHAF1B CHERP CHRNE CIB4 CLCNKA CLEC18C CLIP4 CMTM1 CNKSR3 CNN2 CNN3 CNNM1 CNOT9 COA5 COCH COL1A1 COL2A1 COMMD7 COMP COPS2 COQ7 CORIN CORO6 CPNE5 CPO CPOX CPT1B CRISPLD1 CRTAP CRTC3 CRYBB3 CT83 CTNNAL1 CUZD1 CWC27 CXCL11 CYBRD1 CYP3A43 DAAM1 DACT2 DCAF12L1 DCDC2B DCPH1 DCTPP1 DDI1 DDOST DDR2 DDX24 DERL1 DHPS DHRS11 DIP2A DISP3 DLGAP1 DMBT1 DMRT2 DNAAF6 DNAH9 DNAJB6 DNASE1L3 DNHD1 DNMT3B DNPEP DPH6 DPP10 DPPA5 DTWD2 DUOX1 DZIP1 EEF1AKMT1 EEPD1 EFCAB7 EFHC1 EGFR EHD2 EIF2AK3 EIF4G1 ELAC2 ELAVL3 ELL2 ENTPD2 EPB41L3 EPS15L1 EREG ERMN ESAM ESRRG ETAA1 ETV3 EXTL2 F8 FAAH FAAP100 FAM117A FAM124B FAM149A FAM193B FAM199X FAM234B FAM3A FAM90A7 FANCB FANCG FANK1 FAXDC2 FBXL18 FBXO36 FBXO39 FBXO43 FGG FHL5 FIZ1 FLAD1 FN3KRP FOSL2 FOXA1 FOXB2 FOXK1 FRRS1 FSTL5 GABRE GABRP GAGE12C GALNT14 GALNT9 GAPT GARIN2 GARRE1 GATA2 GATA4 GATAD1 GCAT GH1 GLMN GMEB1 GNAS GNAT2 GOLGA8A GOLGA8B GOLM1 GPN1 GPR151 GPR32 GPX4 GRB7 GRHL3 GRINA GRTP1 GSDMA GTF3C4 GZMB H1-7 H2AB3 H2BC13 H3-4 H3C11 H4C9 HERC3 HEXB HEY2 HKDC1 HMGCLL1 HOXA7 HOXB2 HOXC13 HOXC4 HOXC9 HOXD11 HOXD8 HRCT1 HS3ST5 HS3ST6 HS6ST1 HSPA2 HSPA4L HSPE1 HYPK IARS1 IFNA13 IFT57 IGF1R IGFBP6 IGFL2 IL1A IL27 IL36R INAVA ING5 IP6K1 IPMK IPO4 IQCC IRAK1 IRAK2 IRF6 ISG20L2 ITGA6 ITGA7 ITGB1BP1 JADE1 JAGN1 JMJD4 KANK1 KANSL2 KATNAL1 KCNA2 KCNJ15 KCNN2 KDM6A KDSR KIAA2013 KICS2 KLC4 KLHL2 KLHL29 KLHL5 KLK4 KPNA1 KPTN KRABD5 KRT1 KRT17 KRT73 KRTAP10-4 KRTAP10-5 KRTAP12-4 KRTAP4-8 KRTDAP LARGE1 LARS1 LAYN LBH LCP2 LDB2 LEKR1 LHX4 LIG4 LILRA1 LILRB4 LIN7B LIPK LIX1L LPIN1 LRP1B LRRFIP1 LSG1 LY6K LYZ MAGEA11 MAGEA2 MAGEB1 MAP2K7 MATCAP2 MAVS MAZ MBD2 MBIP MBL2 MC3R MEA1 MED12L MED15 MED20 MED22 MEF2A MESP2 METTL24 METTL6 METTL9 MFRP MISP MLKL MMP11 MMP2 MOS MRGPRX1 MRGPRX2 MRPL16 MRPL42 MRPL9 MSH2 MTDH MTMR1 MTMR12 MUC6 MVB12A MYT1L MZF1 NBPF15 NCBP1 NCBP3 NCOR1 NDNF NDST3 NDUFAB1 NECTIN4 NEK2 NEO1 NFASC NHLH2 NKX6-3 NME9 NMU NOMO2 NPTXR NRDC NRROS NRXN1 NSUN4 NT5C3B NUDT15 NUDT21 NUGGC NXNL2 OGA OGFR OIT3 OPA1 OPRD1 OR10H4 OR10P1 OR13A1 OR13F1 OR1D2 OR1G1 OR2V2 OR51D1 OR52A5 OR52B2 OR52N4 OR5T3 OR7D2 OR8B12 OR8B8 OSBP OSBPL10 OSGEP OSGIN1 OTP OVGP1 OXSM PAGE5 PAGR1 PAPOLA PAQR3 PCBP1 PCDH12 PCDH19 PCDHA12 PCDHA8 PCMT1 PCNX4 PCSK5 PDAP1 PDCL2 PDE5A PDPK1 PEX2 PF4 PFDN4 PGLYRP4 PHACTR3 PHF10 PHF20 PHOX2A PI4K2B PIAS2 PIBF1 PIGC PIK3AP1 PIK3R3 PIM3 PIP5KL1 PITX1 PKD1L3 PLAC1 PLEC PLEKHB1 PLIN5 PLXNB3 PMP2 PNPLA6 POLA2 POLR1D POLR3E POLR3GL POU5F2 PP2D1 PPBP PPIAL4G PPM1A PPP1R12C PPP6R2 PPWD1 PRCP PREPL PRKAR2B PRLHR PRMT6 PRR14 PRR20D PSMB11 PSMB5 PSMD3 PSMD9 PTCH1 PTGS2 PTH2R PTPN12 PTPN13 PTPRS QRSL1 RAB28 RAB41 RABGAP1 RAE1 RAMP3 RAP1A RARS2 RASAL3 RBM38 RBM46 RBMXL2 RCHY1 REEP4 RENBP REXO2 RFX5 RGN RGP1 RGS22 RHOD RHOG RNF185 RORA RPAP1 RPH3AL RPL35 RPS27L RPS6KC1 RRP12 RTKN2 RTL9 SAMD11 SCAMP3 SCAP SCML4 SDCBP SDCCAG8 SDF2L1 SEC11C SEC14L2 SEC16B SEMA4A SEPHS1 SERPINA9 SETD7 SFRP4 SFTPA1 SFXN3 SFXN4 SGCA SGCE SGTB SH2D4B SH3BP1 SH3TC2 SH3YL1 SHCBP1L SHISA4 SIVA1 SIX5 SLC12A5 SLC16A11 SLC26A5 SLC28A3 SLC2A12 SLC35E4 SLC37A2 SLC41A1 SLC43A1 SLC5A5 SLC7A9 SLC9A8 SMAD6 SMARCC1 SMIM11 SMTN SNF8 SNRNP40 SNX20 SNX22 SOCS3 SOST SOX21 SP140 SP3 SPACA6 SPANXA2 SPANXN1 SPATA21 SPATA31A5 SPCS1 SPHK1 SPINK5 SPMIP9 SRSF6 SSR1 STARD13 STARD3 STK35 STK40 STRC SUN1 SUSD2 SYCE1 SYT10 TAF7 TAGAP TANGO2 TAS1R3 TBC1D3 TBC1D32 TBX21 TCAF2 TCEAL3 TCFL5 TEX264 TFAP2E TFEB TFPI2 TG TGFA TGIF2 THAP8 THYN1 TLCD2 TM4SF20 TMEM129 TMEM150A TMEM151A TMEM17 TMEM186 TMEM253 TMEM278 TMEM65 TMIE TMUB1 TNFRSF1A TNNI1 TNNT1 TNS2 TOB1 TOR1AIP1 TP53RK TPPP TPPP2 TPRN TREML2 TRIM35 TRIM52 TRIM65 TSGA13 TSPAN9 TTC36 TTLL5 TUBA4B TUBE1 TUBG1 TYK2 UBAP2L UBASH3B UBB UBXN10 UGCG ULBP2 UNC5B UPF2 UPK3BL1 UQCC4 UQCRH USP28 USP36 VAV1 VPS13B VPS26B VWA5A VXN WASHC5 WDR11 WDR19 WDR54 WHRN WIPF3 WNT9B XKR8 YWHAH ZAR1 ZBBX ZBTB38 ZBTB5 ZC3HC1 ZCCHC9 ZDHHC13 ZDHHC6 ZFAND3 ZFP69 ZIK1 ZIM3 ZNF157 ZNF165 ZNF24 ZNF280D ZNF319 ZNF343 ZNF354B ZNF367 ZNF425 ZNF445 ZNF460 ZNF480 ZNF701 ZNF750 ZNF808 ZNF831 ZWINT
